Source: Rummagene, which extracts columns of genes from supplementary tables. Genes are given as human symbols even where the study used another organism, and not in the table's order.

Genes (5): ALAD ALAS1 HMBS UROD UROS
Column: ijms-22-06120.nxml--Group
Caption: types of dsRNAs. Oysters were classified as growing obviously newly developed shell or not (**Table 1**)  Phenotypic change of C. gigas characterized by the whole orange shell after dsRNA interference (individual was denoted as − or + corresponding to showing the obviously newly deposited shell or not.)ALASDay 30ALADPBGDUROSURODEGFP

Paper: PMC8201132
